Paper: PMC11347378 (part 3 of 3)
Gene lists read by software from the paper's tables and supplementary files (Rummagene). Names were converted to human gene symbols, whatever the organism studied; row order is not kept.

Column: 41375_2024_2357_MOESM4_ESM.xlsx-Fig_7A_S8A_public_RNA-seq_DEGs-Unnamed_3
Genes (1547): EIF4E1B, TEP1, AK7, SCML2, PHLDB3, PACSIN1, GGT1, PINK1, TMPRSS2, PABIR2, RFLNB, HTRA1, CHTF18, NLN, VAT1, MAPT, CDSN, LATS2, FGD1, DNAJB2, PENK, PRAMEF25, ADH4, POU6F1, PARVB, MAPRE3, SLC6A13, MYH13, ADGRE5, TTN, GIGYF2, LASP1, HERC2, COL16A1, RNF19B, FCGBP, CSF3R, SLC46A1, FAAP100, SYDE2, DYSF, PRKX, ALPK3, LEPR, DSP, DGKH, PALLD, PHOSPHO1, ESRRB, ZNF296, FABP3, CRYGA, SKIDA1, PLCG2, ENTREP1, ATG13, MYO1D, PCMTD1, CRYGC, DCBLD1, LIMK2, UNC5CL, MAGEA4, EMC1, MROH1, ITGA7, HSPB1, GALNT17, MMP15, GALNT16, CYP1A1, ADGRB2, FAM174B, CNTNAP3, FSCN1, RYR2, SCUBE3, FIG4, CNNM2, L3MBTL2, LRRC73, CDK18, LDLRAP1, SLC16A6, MAPK15, TFEB, DRP2, AGPAT3, VMAC, NHLRC1, CELSR1, MAN2B2, HAND1, LIMS2, SFMBT2, WNK3, IPMK, FDXR, CARD11, RABGAP1L, CBS, ACAD11, SLC38A8, PIWIL2, MADD, THNSL2, NR3C2, HECW2, CMYA5, PBXIP1, PTGFRN, KIDINS220, MAPK8IP2, CD37, ARHGEF26, NRG2, NPTX2, ZC3H3, ITGAM, B3GNT3, IGF2R, DENND1A, CNP, STAB2, SUOX, DPF3, SLC38A12, RALGDS, CD74, NEUROG3, C1QTNF9, LAMC1, ROBO1, IFFO1, UNC79, MYCBPAP, FAM178B, MST1, RCOR2, NATD1, SPSB1, DNAJC5G, KLK10, SAPCD1, PADI4, LRRC75A, CCNO, LAMA1, PI4KA, MBD5, NCOA3, COL22A1, ARHGDIB, PSD4, LRRC32, CSPG5, GRIN1, PRSS38, GRID2, CD200, GRAMD1B, CALB2, ADAP2, PLPP2, ANKMY1, CX3CL1, PNRC1, POLR1A, SLCO4A1, DNAH17, TMEM108, MYL4, GRAMD2A, BRCA2, VPS53, SUN2, TRAK2, TPBG, CALCOCO1, FHOD3, SCARA5, CELF2, DHX37, NUP214, IQSEC1, PLEC, CDH15, KCNJ12, ATP2A3, MDGA1, ASNS, BMI1, ARHGAP44, SLC25A20, EIF4EBP3, CITED1, KRT18, YPEL2, SMIM14, SLMAP, TNNT3, EPB41L4B, SLC45A3, TRIM8, CTIF, PPP2R3A, CPEB3, GPRC5A, PRAMEF8, RHPN1, TRIM44, FBXO36, VGLL1, SLC6A8, MMP19, MLANA, MUC13, S100A11, MYH10, INPP5D, WDFY4, CYP11A1, REEP1, LAMB1, FAM161A, TXLNB, AAK1, PEX16, TTC28, MOB3B, LONRF2, SETD1B, CNST, ACSL1, TBC1D2B, AP5Z1, WNT7B, DDR2, FBP2, SPAG16, CLDN2, DEPTOR, SHPK, RASSF4, MYO1A, FLRT1, SP140, TCF7L1, CC2D2A, DIP2C, AP3B1, WFS1, GATA2, RASAL1, ADGRF5, DAG1, NEIL1, GNAL, TRPA1, TGFBR3, NRK, PDK2, MRC1, AHCYL2, TRRAP, RPP25, TERB1, SLC1A1, MTR, NCMAP, NIPAL3, CDC42EP5, TGM1, FAM193A, LDHAL6B, CCL25, DLX3, WNK1, HPGD, AP2B1, TRIM41, ANKRD35, HELZ, CAPN6, ETS2, CLEC10A, LRP1, FAM124A, MAGI3, TEX264, HDAC6, KRT19, NR6A1, UGGT1, NACAD, CALCOCO2, PODN, NID2, COL5A1, RUSC2, GLIS1, HECA, ST8SIA1, PDE4A, IL34, TFAP2A, CDC42BPG, ANXA6, DNAJC6, SH3BP4, TPCN1, LGALS3BP, HS6ST1, WAS, LONRF1, STARD8, TUBA8, RAB11FIP5, CEBPA, PLAC1, FAM234A, PECAM1, SIK1, SH3TC1, NFATC2IP, RRBP1, APP, PPP1R16B, CPS1, OGDH, LMO7, CCR4, ZP2, CLMN, TTLL12, ISM2, EPHA4, SESN2, MAGEE1, PPP1R13B, PPARGC1B, ABAT, NOL6, SMPD2, CITED4, GPA33, FSTL3, ARID3A, EPHX2, EGFL6, ARIH2, GYS1, FAM43A, CAMK2B, ITPR3, LCP1, TUBB2A, RIPOR1, RXRA, FARP2, ADCY3, PRKCH, TMPPE, DLEC1, CRTC3, P4HA2, RELN, L1CAM, DPEP3, CPXM1, TBX21, MFSD2B, DKK3, LRCH1, ACP7, TREML2, AFF1, CPT1A, SMAD3, KANK4, CACNA1I, FZD9, ABCA3, VEGFC, PGM2, DNAH10, DLK1, ZZEF1, INTS1, IRX4, ATOSA, MOV10, SHMT2, AP1G2, UBASH3A, CRTAP, SOHLH2, ACP6, RNF40, LDHC, MYO1G, TLE5, ALDH16A1, SERPINB5, THEM5, ADAP1, BTRC, SLC41A1, CCBE1, NOS2, FAM151A, EPG5, PRR12, MYO18B, ACE, ALPG, SOX8, NOL4L, PPP2R2C, HMGA2, RAP1GAP2, ATF7IP, F5, SORD, RNF24, PDE10A, SDK2, SHISAL2B, NKAIN1, TAOK3, PLD1, RCSD1, SLC51A, SARM1, TRPM6, TLCD4, SPATA20, ANKRD33B, FANCG, TMEM106A, TBC1D5, ADGRG6, MARVELD1, SNAP91, UCP2, PRMT8, TEX101, FRYL, PDGFA, TBC1D9B, FGD3, ZBTB7C, ITGB5, MACROD1, ACSF2, SIPA1L3, NEB, ACAD10, HPCA, FBXL20, RGL1, FAM131C, SHROOM4, DOP1B, NHSL2, RNPEP, GPR50, SNAI1, NTRK2, NCKAP5, P2RX5, KLF4, RINL, ABO, ATP2C2, SLC8A2, SOBP, PHACTR2, BCL9L, BAZ2A, TRAPPC9, NAB2, ARHGAP26, ACP5, SSH2, ARL14EPL, SSC4D, TBX3, JAK1, DSTYK, PDCD11, PLCD4, PCDH19, CIDEA, SEMA6B, LRRC8D, AK1, DNM2, FLT3, TMEM40, TLE3, GJB5, AP5B1, STOM, VNN1, ADRB3, ARL4D, WNK2, ANKS1A, NEUROG1, PRSS8, PLD3, CHGA, MME, XRRA1, ATP9A, ADAMTS9, PSMD3, CCL3, SRC, TMEM132D, KREMEN1, HSD17B2, OSBP2, RHBDF2, CCM2L, ARG2, FAT2, MICAL1, CENPM, NOXRED1, PTK2B, TKTL2, MYBPC1, PAPSS2, SLC43A2, YWHAG, KLF17, COL5A3, COPZ2, GNG12, WDR45, ASCL2, CACNA1H, GCM2, ACADVL, SLC52A3, USP49, ITPKA, SLC16A5, SLC6A2, TNRC18, MFGE8, NCKAP1L, CCDC73, PCNX1, DHX8, ANKRD44, H1-2, ABCA13, ZBTB7B, ERC1, KLHL8, PRKCA, NOD1, TAF7L, PTPRJ, HSPA2, HYDIN, RASGEF1A, IDH2, FBXO32, TMEM231, WWC2, TEAD4, COL4A2, FAM117B, COL20A1, DNAH11, PCSK6, PRRT3, ARFGEF2, NFIX, SLC7A1, ARHGEF12, GATA1, GLB1, RNF111, CRTAC1, ALS2, BAHD1, TRERF1, MTUS1, PRR14, MBD6, CPPED1, ARHGEF10L, GASK1B, PROSER2, EML2, CIDEC, ALDH3B2, BMAL2, KLK11, ATG2A, KPNA7, FERMT3, CBX4, PSORS1C2, NYNRIN, ECEL1, EEPD1, PREP, PRDM14, WSCD2, LONRF3, GLCCI1, LRP4, MUC1, LAX1, WHAMM, SMAP1, YIPF3, TTLL9, CTH, SGSM3, VSTM5, JAKMIP1, CTCFL, DCTN1, GPR160, SH2D4B, FAM81A, ANO6, DHRS11, OSBPL3, RFX2, DPYSL4, ERBB3, ACAN, BCR, COL9A2, GSG1, TLN1, C4B, STRIP1, NEDD4L, ATP6V0A4, ATG2B, SEPTIN4, CCDC169, PIK3R3, SLC2A7, NCOA6, LCTL, GALNT11, GRID1, CLUH, CLU, LZTS3, BCL2L15, MMRN2, STAT5A, ZSWIM5, TCP11, MAN2A1, IL6R, TDRP, PDE8A, UBE2H, DGKK, FAM117A, SPESP1, INHBC, PDGFRA, AP2A2, MMP28, TTC39C, MREG, CHST3, A2M, LTBP1, HEATR5B, SEPTIN1, DCAF6, RIMKLB, SMTNL2, FOLR1, ATP8B1, ATP1A3, ZFYVE26, USP29, USP48, CDC42EP2, PTGES, CPEB4, ARHGAP39, SLC5A1, SLC27A4, GPATCH1, KDM6B, BCORL1, ADAM8, APOM, SMYD3, MAVS, JAZF1, NUP62CL, RFTN1, SLC26A9, ATG16L2, UBXN11, ASIC1, EVX1, SLC29A4, IGFBP7, LHX6, SLC7A8, DKKL1, FLNB, ACP3, NFE2L1, UFSP1, ATF6, NSF, MAGEA8, BCAT1, FRAT1, LY6K, CLCNKA, RAPGEFL1, RNF216, C2CD2L, PHKA1, PPP3CA, EHD1, ZFPM1, CAVIN4, TENT5C, KCTD12, PIGL, PLEKHG3, SSC5D, RC3H1, NFAM1, LRRN4, CCDC97, EFR3B, LRRN2, PNPLA7, PFKP, AFAP1L2, AP3M2, IGFBP2, IMPDH1, FLVCR2, PLEKHG1, CLDN4, ATP6V0A1, TUNAR, PLCE1, NEO1, NOS1, KCNN2, ODAD4, KRT7, SBK1, TACC2, TLE6, FZD5, MYOM3, MORC4, PROS1, FRMD6, FAM53B, LRP10, GBF1, TRIM43, LLGL2, HDC, FANK1, PZP, CMKLR1, CERS6, TTLL3, UBE2L6, EMILIN2, ISLR2, AP2A1, EP400, VSIG10L, CD55, HIC2, PPP1R9B, ETV3, XPR1, MUCL3, RASD1, HESX1, HAGHL, SERINC2, ITGB3, SEMA4G, CPB2, CDH4, CKB, DYRK4, EFHC2, SH3RF2, FAM222B, ABCA1, BBS1, NCDN, CFAP91, GFPT1, TICRR, NAALADL1, PSAP, FGF10, GPAT2, SPNS3, OPLAH, TSPAN9, MEF2D, MAP4, APOBEC2, SPOCK1, CDKL2, MAP3K5, AKAP13, CCDC63, PMEPA1, WDR26, RPGRIP1, PPL, NAV1, ASZ1, CFAP70, BSDC1, VCP, GSDMD, MED12L, HS3ST1, PDZD2, TMEM198, FOXO3, DENND1B, ABCA4, POLR2A, SEMA5B, APOD, HDLBP, TNIP2, WWTR1, SLC6A7, SP110, ARHGAP10, TRIML1, ITGA10, FOXJ2, GFOD1, OSBPL7, MXD4, ITGAV, NPNT, DUSP16, DOCK9, MXD1, ANO1, PRAMEF12, UBR3, CNTN2, STRIP2, ZMIZ1, RYR3, TIFAB, LAT2, KCP, TDRD7, CDH3, TBCD, P2RX4, RLBP1, TDRD9, TYK2, TBC1D8, RIGI, PLA2G6, APCDD1, APBB2, IQSEC2, MYO5B, ATP11A, WDTC1, KRT8, LARP1B, P2RX2, LRRC15, GABRB3, CENPT, RAC2, LIPG, DNAAF5, TCEAL5, WDR81, BOC, EPS8L2, USP22, AOAH, RUNX1T1, BCAN, NEFH, SPATA2, R3HDM2, MACC1, TSPYL4, STRA8, NWD1, TENM4, SLC52A2, USP2, FBN1, GON4L, FAM3D, BLTP3A, CCDC152, MSLN, MICAL3, YIPF2, SLC6A1, SLC25A42, TPH2, SAMD8, B4GALT6, FAAH, COG7, KMT2C, CYP2S1, VPS13C, STOX1, PLXNA1, NFATC2, NIPAL2, ZBBX, FKBP6, C2CD2, CREBL2, SPIC, CEP164, DNAJB13, RUFY4, DAZL, SLC35C1, ATP12A, SFRP5, FBXW10, B4GALNT3, PNPLA3, CDYL2, ALPL, KNDC1, ZAP70, ARFGEF1, QSOX1, DCDC2, MYO5C, ENTPD5, TNS1, ENTPD1, CLCNKB, ESX1, MOCOS, LYZL4, MIB2, NAB1, LRTM2, SPART, HAL, ADRA2B, NOVA2, LETMD1, ALDH1L1, DDHD1, LPL, MYPN, NCOA2, SH3BP1, STK35, MYH7B, SPINT1, SUSD2, PIP5K1B, PLEKHH1, SYNE1, DCP2, PGBD5, HIVEP1, MYH11, GPR4, ADAM15, ELMOD3, BCAS3, TMEM116, LPAR1, PLB1, NID1, TGM2, EPM2A, TLR2, SLC4A4, CCDC87, TCF24, MEGF8, E2F1, NAT1, BHMT, GTSF1, CREB3L2, CASP14, ALDH1B1, RNF128, VPS13D, ATAD2B, BHMT2, RUNDC3A, TNS4, GAB2, VEPH1, MYOM2, HUS1B, IFI27, GSDMA, ZIM3, ADAM10, ZFHX2, HRC, MTUS2, LGALS3, ZFYVE9, TAB3, MED13, KALRN, SCARF1, TMEM92, ARAP1, ACAA2, DOCK5, GATA3, WIPF2, TANC2, TEX2, RASGRP3, PKHD1, SCT, ARHGAP8, COBL, MFN2, SLC39A4, ADAMTS7, ARVCF, PLXND1, ZSWIM1, CUEDC1, ADCY9, MYOF, HGSNAT, PIP4K2A, MFAP5, CCDC6, PLK3, CACNA1S, SIDT2, GOLGA4, CPEB2, TRIM16, PREX2, ATP13A2, CPN1, TBC1D10B, STK31, REC114, REV3L, TCP11L2, NDRG4, KCNG4, UNC5A, TINAGL1, PLAGL1, FAM3B, VILL, UNC13B, KATNAL1, ERCC4, PEX6, AQP3, PIK3R4, FBRS, HRH2, SMARCA2, ELF4, FHIP2B, LAMB3, FBXL18, GSN, TTYH2, NT5DC3, JDP2, IL2RB, GSS, PCLO, LAPTM5, LNX2, MACF1, CPD, RASGRF2, NPHP4, NCOA1, AURKC, ABTB3, POU4F1, MYH7, AMOTL2, CHDH, SRGAP3, ARHGAP32, NDRG1, SMYD1, CNGA3, ELF3, ADD1, FBXO6, SFXN2, SH2D5, FAM120C, CHPF, PLEKHA6, NPTX1, GJB2, SBSN, FNDC3B, FOXA1, FCGRT, TULP4, BMP8A, RIMBP3, PLEKHM3, MOB3C, AFAP1, TMC4, ALOXE3, PALM3, MBNL2, CCPG1, TNFRSF8, CAPN5, MCM3AP, PTER, KSR1, ARSB, PHYHIP, ZFHX3, PRSS35, FGD6, GADD45B, FRMPD1, HELZ2, IL17RB, TEX15, DSG2, PRR5, CCT6B, MVP, SHISA7, DLG5, ADGRG1, KCNU1, SH3RF1, SAXO1, TOM1L2, RUNDC1, UNC13D, PAQR9, PODXL2, TXNRD3, CSF1R, FAM161B, PIK3C2B, CD68, PRR13, HUNK, SYCP1, DUSP10, ABCC10, MPPED2, ANKRD22, AARD, ABLIM2, EXTL1, MINK1, NRP1, KCNQ2, CBX8, LAMC2, BEND4, CSRNP2, COL17A1, RSU1, SLC4A11, ATOSB, CABYR, LMX1A, PPP1R14D, IL17F, MYOT, KMT5C, PAG1, GLMP, KLRG2, MEGF11, TCL1A, PRAMEF17, SRR, RBM47, EEIG1, TESC, PPP1R3F, POU2F3, PAFAH2, ATP8A1, SCN1B, GRB14, SLC9A1, PGAP6, SPA17, LTK, TTLL6, ANXA4, MFN1, TRPV2, BAZ2B, TPRN, TMEM184B, EPS8, DCAF5, METRNL, CRIM1, RAB3B, PLA2G4E, ATP2B4, BDH1, MRTFB, IGLL1, GPR20, SLC47A2, CUZD1, KIF19, TMEM45B, ATXN2, PDXDC1, SMURF1, DYRK1B, PKD2L1, RBP4, HSD17B14, CYB561A3, STK33, H6PD, DGKE, CYB561, CDK5R2, POLG, ANKRD42, HNF4A, PMAIP1, INPP4B, TMEM63C, MUC19, MBL2, OCRL, MYH9, RNF10, ITGAL, BAG3, CD82, SLC12A7, TKFC, AK4, NCAM1, PARP4, B4GALT3, ATG14, SFXN3, RBMS2, ACAD9, OPHN1, MAP4K1, RHOV, CCDC116, DGAT2, OSBPL10, TFCP2L1, RAB43, TNRC6C, MITF, KLHL3, UPK2, UBXN10, PLXNA2, LIPE, PLEKHM1, CCND3, AIRE, TFCP2, SLC38A7, SESN1, GRID2IP, MBNL3, NCF2, DST, SDCBP2, AMPH, STEAP3, SOWAHB, SPHK1, GAA, ADCY2, DMKN, CLEC2L, GRM2, SORL1, SLC45A4, SATB2, SLC29A3, USP9Y, CSMD1, SALL4, SLC13A5, SEMA4F, STRA6, SCRN1, CAMK2A, ABCD1, PLEKHM2, TTL, LY75, ECHDC2, ANK2, ARHGAP22, CEACAM20, SIAH2, SH3D19, RTN4RL1, TMEM81, HK1, DIO3, STRADB, FICD, MYCBP2, RASGRP4, FBRSL1, FRK, PLPP3, GAMT, STX2, DUSP9, NELL2, ZBTB10, GALNT6, COL4A1, SHTN1, DCAF12L1, MYO1B, CD38, CCDC172, LDOC1, KDM5B, MED13L, SLC25A10, P3H1, TMEM229B, SMG7, EPN3, ACOT11, MYO1E, ABLIM1, ATXN1, ILDR1, RASL10A, HSPG2, GABRA1, MSX2, ABCA5, CASKIN1, UPF2, FBXO2, CADM4, REEP6, TMEM191C, R3HDM1, PPARG, KIT, PHACTR1, PRSS16, PNCK, TUBB2B, ADAMTS8, NEFM, ULK1, ERO1B, ALOX12B, XPNPEP1, PTPN20, DNMT3L, PARM1, LRPAP1, ZAN, BIN2, ARHGEF16, BMPR2, SYNJ1, GM2A, RTKN, ITGB4, QPCT, ESRP2, SEMA7A, AGRN, CDC42EP3, ANKRD45, FNDC1, TRPV3, UBE2O, PXT1, CHIT1, RAB20, DIRAS2, MYO10, TMEM64, CYTH4, SRGAP2, SHROOM1, SDC3, DAPK1, PKD1L2, MET, TNFRSF21, SLC16A9, BAZ1A, ATP1B2, MYO6, PIK3R1, RMDN2, PRSS50, FGF4, BRSK2, ARHGEF6, FRMD4A, DMGDH, EDA, ARF3, OSBPL6, VGLL3, MRTFA, REC8, GJB4, VDR, XK, AMDHD2, LAMA3, MALL, PTPN22, RNF152, BAIAP2, STOX2, GDPD5, SMAD9, CYBB, TUFT1, LPGAT1, KBTBD11, TMEM130, SNX25, FHDC1, ABTB2, DUSP8, MYO18A, TRIM43B, ENG, TMEM150A, EPB41L1, ZXDC, FOXR1, SLC18B1, M1AP, RREB1, CAND1, INAFM2, DRC2, MTMR12, PLA2G4F, GRN, IRGQ, LAMA5, PTPN7, ZSWIM3, CAMK1D, NOTCH4, PLET1, DCLK2, OLR1, OAS2, AHSG, SIRPA, SMTNL1, NCKIPSD, DERL3, IRF5, CEP131, SERPINC1, IDO2, ZC3HAV1, VGLL4, CRYGD, LRIG1, TNIK, CHST8, SLC37A2, A4GALT, SLC41A3, PEX26, AHNAK, NLRX1, SERPINE1, FN1, KRT79, SYNC, FAM78A, OS9, CGNL1, SLAMF9, ZMYM3, FNTB, RASGEF1C, MEIS2, XPNPEP2, ZYG11A, MGLL

Column: 41375_2024_2357_MOESM4_ESM.xlsx-Fig_7A_S8A_public_RNA-seq_DEGs-Tfdp1_KO_HSPCs_Mouse_in_this_study
Genes (579): SPAG5, UBE2C, LMF2, MAP4K4, CORO1C, BUB1B, HIRIP3, RRM2, FUS, TXNRD1, PRMT1, RAD21, CIT, OXSR1, EIF4H, NUMA1, KIFC1, MEPCE, SRSF1, AKAP1, YBX3, BEND3, HMGN1, CHSY1, CCNE1, NELFA, G3BP1, ZC3H18, ECT2, RBL1, TOP2A, HNRNPA3, ARL6IP1, RBMS1, GMEB1, ZBED4, BCKDK, SAPCD2, RAB3IL1, HNRNPA2B1, E2F8, CDC7, NUP205, NCAPG, TBXA2R, HASPIN, NUP35, SF3B3, JADE1, CDC25B, PRPS1, ARHGDIA, SSRP1, NASP, BUB1, RCC1, CDKN2C, EIF4G1, RBM8A, RAN, SRSF2, DCK, AHCY, CCNB1, GNL3, LRRC45, ALKBH5, ANAPC1, HSPH1, ING1, PRC1, PSMC3, INO80D, NDE1, AURKB, CDC25C, BUB3, ATF4, JPT2, HTRA2, SMC6, TPX2, RRS1, SRSF3, EZH2, WRAP53, SERINC3, TACC3, NEIL3, PBK, QKI, TAL1, ACTR8, CDC20, ZFP91, FXR2, NOL7, U2AF1, SIK1, PARG, WEE1, MXD3, NUF2, SLBP, KATNB1, TMPO, RPF1, NSD2, CLSPN, CENPF, KIF20A, TTL, HNRNPDL, CUL3, SPC24, FBXO5, ZFX, DAZAP1, CENPA, CNOT6, DHX15, ANP32E, HNRNPD, PDS5A, HDGF, SKA2, RBBP4, PPM1G, ESCO2, COPS6, ASPM, CELF1, TMEM14C, CBX6, BRCA2, ESPL1, PPAN, TERF1, GATAD2A, PTGES3, KCNQ5, FAM133B, IRAG1, CDKN3, ANKLE1, AXIN1, FMR1, KIF18B, FBXL14, CENPL, SOX12, FBL, EIF4E, NAA16, DDX20, STMN1, NUP62, KIF2C, ERI1, CREBBP, SUDS3, PARPBP, FASTKD4, ZC3H4, CTNNB1, SIN3A, SMC3, TIMM50, TUBA1C, RBBP7, UBALD2, SLC29A1, EIF1AX, CTCF, KAT7, IPO5, TNPO1, ERCC6L, PIM1, CYC1, KMT2D, SRPK1, SELENOI, NUCLEOLIN, RBM15, PAPOLA, NCAPG2, SET, WIZ, ARHGAP19, HNRNPAB, HDAC7, PUM2, GRK6, OTUD4, ATF1, PCNA, SUMO2, CREB1, DVL1, SNRNP70, CDC5L, G2E3, TK1, TFDP1, NUP88, CAD, KIF20B, PDS5B, NUP107, DLGAP5, DEK, FAM193B, PBRM1, NCAPH, DDX39A, PHF1, CHTOP, CCNA2, RAD23A, PFAS, NUCKS1, ADGRG1, FKBP4, PPP2R5D, PRR11, CTBP1, CCNB2, YWHAE, AKT1, BCAT1, SNRPF, SMC4, SLC38A2, NEK2, HMGB3, TENT4B, PPIL1, PPP2CB, FADS1, PCBP1, PPIA, UBE2S, SRRT, PKP4, SMC2, UBL4A, UBQLN4, SAFB, NUP85, RDX, RANBP1, KNL1, MBD3, RALY, KIF14, CDCA2, RAC1, SPDL1, MOGS, CCP110, ANP32B, IRF2BP1, CLTB, ARHGAP11A, ARF6, ST3GAL1, UBE2E3, RAPGEF1, DDX3X, MBD6, TBC1D10B, IPO9, PPP1R14B, TUBB4B, ZBTB22, PA2G4, RANBP3, UBTF, SLC7A1, SOX4, INSM1, H2AZ1, TUBB, KPNA2, ASF1B, POLH, RAPH1, MBNL3, GTSE1, XPO1, BORA, MAD1L1, HNRNPA0, SACK1D, E2F7, REEP4, NR1I4, SF3A2, CCDC9, NUP153, CXXC5, NUDCD3, HAUS4, RCC2, DNMT1, RIF1, PSIP1, FBXO45, SETD1B, TROAP, DTX4, TYMS, SUZ12, SPC25, THEM6, MYBBP1A, SRSF9, GCLC, LIG1, FANCA, PSMC4, ARHGAP33, SHCBP1, PRRC2A, TRIM37, PPP1CC, BIRC5, KIF23, PDP1, PLK4, USP7, H2AX, LMNB2, SLC7A5, CEP89, STAG1, DEPDC1, H1-0, TRIM28, CXXC1, EWSR1, FOXM1, SKP2, EIF4G2, CPSF7, CKAP2L, DEPDC1B, RFX1, MRPL51, KCTD3, EHMT2, DNA2, SP1, STIP1, CACTIN, VEGFB, NFYC, MAZ, TAF15, TCF3, HDAC6, PCLAF, HNRNPUL1, TSEN54, RPS11, EIF4A1, RRM1, CHIC2, LMNB1, TADA2A, KPNB1, ATL2, GTPBP1, GFI1B, UBE2M, MIIP, SYNE2, PCGF2, NUDC, PUF60, POC1B, LDLR, SMTN, MYC, CDC27, ZFP41, SRSF10, GATAD2B, CMTM4, NELFE, DDX39B, TENT4A, DOT1L, SERBP1, SACS, HNRNPA1, SFPQ, TJP2, HNRNPL, CDK1, U2AF2, NCAPD2, STIL, DCTPP1, EIF5A, KIF11, KNSTRN, TBL1XR1, JPT1, CDCA8, ATP2B4, VARS1, PAXIP1, GABPB1, FUBP1, CENPI, TRIM59, AK2, ELAVL1, EMC1, FZR1, AHCTF1, ZC3HAV1L, CDK4, SPPL3, FADS2, PLK1, MIS18BP1, MKI67, CD24, PLEKHG3, MTHFD2, KHSRP, HNRNPUL2, NUDT4, KIF4A, ANLN, ARID1A, PFN1, CDCA4, SAMD1, KIF18A, CTDSP1, HMGB1, KIF22, TRIR, OAZ1, MELK, NUP50, NUP210, PIF1, HMGB2, GEM, ARHGEF39, CDKN1B, ANAPC5, ATP5MC3, AURKA, SYDE2, PPRC1, USF2, TLNRD1, SMARCA5, MAT2A, CKAP5, CBX5, HMGA1, UBB, SSBP3, CD19, CENPE, NDUFAB1, TCF19, SREBF2, MAGED1, ALYREF, ASXL1, ATAD2, PPP1R12A, NOP56, ZDHHC2, BANF1, QSER1, RNF126, RCOR2, KIF15, KCNG1, LARP1, CEP55, ALMS1, PCNT, HMMR, IFRD1, ZBTB12, PRMT5, MAST2, INCENP, RFC3, CALM2, MARCKSL1, RUNX3, HNRNPK, DYRK1A, PIMREG, FIGNL1, ABHD17C, PRR12, CHD1, SEC24B, HCFC1, CDK2AP1, LYAR, YWHAH, SHMT2, HNRNPH1, LBR, TMX1, GNA11, ROCK2, SMARCC2, UBE2T, WIPF2, RANGAP1, CKS2, PKNOX1, TAF10, SIRT1, RACGAP1, DBF4, CCNE2, BRD8, SAP30, ZFP36L2, CCNF, TIAL1, SNRPB, CIC, PIM3, SEPHS1, KLHDC4, COPS4, ACTN4, ERF, ZBTB14, NDC80, SKA3, CBX1, PGP, LARP1B, SF3B4, NPM1, PTMA, LYL1, SYNCRIP, NUSAP1, GAS2L3, HNRNPU, RNPS1, SCRIB, IQGAP3, VANGL2, BCL9L, DUT, USP1, MED14, ELOF1, CDCA3, CIP2A, PDAP1, POLA1, CDKN2D, NSMCE4A, SGO1, WDR43, NRF1, AKIRIN2, SMG5, TCERG1

Column: 41375_2024_2357_MOESM4_ESM.xlsx-Fig_7A_S8A_public_RNA-seq_DEGs-Unnamed_5
Genes (517): TGFBI, TMEM154, F7, E2F6, GATM, TAPBP, GPM6B, IRF5, SHISA5, MYOF, CD300LD, KIF17, SDC3, CTSD, PLXND1, CYBA, ALDH1L1, ANO10, ITGAX, CXCR2, GPX1, IL18R1, ACP3, TCN2, CYBB, NCBP2, SVIP, DHX58, PROS1, JAML, TNIP3, SERP1, CCL3, ITM2C, SCPEP1, SLA2, MOV10, GLB1, CLEC5A, KLRK1, ATP1A3, RP2, LY6S, AIM2, CTSZ, ADAM11, CAPG, GAPT, GHITM, LBP, FBLN1, CSF1R, FERMT3, SIDT2, NADK, NABP1, LAMP2, IL2RG, ANXA5, ATP11A, M6PR, IRGM, STK39, LPL, MX2, RNASE6, SLC18A1, IRF9, GPR34, BIRC3, FBXL20, PABPC1, XPR1, SCP2, SLC15A3, P4HB, CPT1A, TNFRSF1B, AFP, BFSP2, SP110, YPEL5, HSD11B1, PLD3, IFIT1, SPINT2, ORAI2, ARMCX2, FGL2, SLA, ZSWIM8, WDFY2, COTL1, TREM1, LCP2, GLMP, OAS2, S100A11, CD53, SLFN12, FES, NUCB2, HAAO, DNTT, PAQR5, BCL2L14, PTAFR, C3, STAT1, ATP6V0D1, SH3BGRL, CD44, TNFRSF14, PPP1R16B, CPA3, CASP1, NHSL2, PARP14, PPFIA4, GFRA1, ALDH2, HSPA5, ZMAT3, ANXA6, HSP90B1, ARID5A, DOK3, LTA4H, PILRA, ALDH1B1, IKBKE, XDH, DPP4, CCND1, HMOX1, HCK, NFKBIZ, PLD1, MAN2B2, LMNA, TSPOAP1, TANK, ARHGEF7, PLXNC1, IPCEF1, ADAM8, NWD1, SH3D19, SLC22A4, RIOK3, PYGL, RSRP1, LPCAT2, ATP8B4, DSCAM, RGS2, ST8SIA1, TRIM25, VMP1, SQSTM1, LAIR1, NDRG1, LAMP1, IL27RA, MPP1, TRIB1, BPHL, COL18A1, CCR1, GLRX, CLEC12A, LTF, CCNG1, EIF2AK2, SPATA13, TACC1, TLR9, TLR7, IFI27, RTP4, IFITM2, PADI2, ULBP1, HSH2D, SNAP47, ACOT1, LY6E, SH3KBP1, HPSE, CD300LB, TALDO1, PTPRO, ATP6V0A1, IL12RB1, NCF2, ARHGEF6, PDRG1, RAB32, ANXA2, HPGDS, DDX60, HACD4, NCKAP1L, ATP2A3, ITGA4, USP18, MT-ND5, NLRP3, XRCC5, CALR, PCTP, FLNB, TRIM14, TMED5, PIK3AP1, SLC25A37, CD80, PDIA6, GAA, MT-ND2, PDIA3, PDK1, CLEC6A, RASSF5, SQOR, CAPN3, RIGI, MSRB2, CCR5, GRN, ASS1, PGLYRP1, SP100, SELENOP, GLUD1, CELSR3, EBI3, ALOX5AP, PARP12, H1-2, TM7SF3, STAG3, TMEM40, TNIP1, P2RX1, CUL9, MSRB1, HELZ2, MT-ND6, INPP4B, SH3PXD2B, NOD1, SAMD9L, NFAM1, CD300LF, ITGB7, CD300A, GUSB, SMIM3, SULF2, HCLS1, TBXAS1, UNC93B1, TLR1, GBP2, ARPC5, KLHL30, PAPSS2, ICAM1, OASL, TMEM50A, IRF7, ATP8B2, ADAM15, CPQ, PKIB, RNASEL, SAMHD1, TBC1D16, S100A6, CASZ1, LGALS9, ARHGEF3, F5, ERN1, CD63, ANXA9, PIK3IP1, LGALS3BP, PPCDC, MYO1G, RASAL3, ADGRG5, TRPM2, CD52, KLRD1, NPC2, PDCD4, CX3CR1, PIGQ, MT-CO1, KLHL22, CFP, CAMK1D, MGST2, P2RY10, GM2A, PRUNE2, PECAM1, APOBR, TNFRSF13B, CD180, IVD, PCYT1A, SRGN, NAPSA, TRAF3IP3, P2RY13, DOCK10, THEMIS2, STAB1, CSF3R, RGS11, TNFSF8, SPNS3, SURF4, ANXA3, WIPF1, PDIA4, RHOBTB1, GALNT6, EMILIN1, CCND2, ADSS1, MX1, GSAP, ITGB2, SLC43A2, TLN1, RNF130, PNPLA7, LMAN2, ANXA1, TRPV2, TMEM50B, MFSD1, ADAR, CD84, MGAM, BTG1, NEURL3, ITM2B, RAB19, EPSTI1, VSIR, RNF213, KDM5B, BCAT2, CDH17, LST1, HEXA, THBS1, LGALS1, COX7A2L, CTSS, CSF2RB, GRAMD1B, COL4A2, LACC1, GBP3, LRG1, CYRIA, XAF1, SELL, MGST1, TMEM106A, TRIM44, TRIM5, CNTNAP1, CNP, PLAC8, ITPR1, LRPAP1, RIPOR2, RGS8, LSP1, TSPAN2, OAS3, APOBEC1, PPM1F, UNC13D, FYB1, CAPNS1, PRRG4, PLCB2, MMP19, MYO1F, SAT1, LCP1, RAC2, ALDOC, BDH1, LCN2, GTF2H1, ZCWPW1, ALAS1, P2RX3, ZC3H12D, NUCB1, EVL, IL18RAP, B2M, SRP72, LRRC25, ROGDI, CD96, CHID1, CLEC4D, NEFH, DSTN, ACADSB, NIBAN1, PLD4, TXNIP, SEC24D, CHDH, CYTIP, EDEM1, NISCH, ST14, UBA7, OGDHL, EVI2A, NOXRED1, IDS, WDFY4, ERO1A, PML, DNAJC10, SMARCA2, ARFGEF3, GSTT2, ITGAM, ARHGAP30, IGSF6, FGD2, PAIP2, AQP9, MT-ND4, LGALS8, PARP9, PARP10, CMPK2, NAGA, CCR2, SLC7A11, MAN2B1, GBP7, ACOX3, DGLUCY, CTSB, ADGRE1, PI16, SSR3, LAPTM5, ITGAL, VWF, CKB, ARRDC4, SNX10, GLA, CCL4, NPC1, SIPA1L1, TAP2, HDC, NOMO1, DRAM1, TMSB4X, DCAF12L1, PSMB8, GSN, FCGR1A, GNS, TLR2, ATP6V1A, FAM234A, KLK8, TRAFD1, LDHB, CCND3, GPR141, CD33, VASP, UNC119, MANBA, NEDD4, IMPACT, MTR, STAT2, SLFN5, DTX3L, SPRTN, EMB, SNAP23, CASP4, RAB11FIP5, OGT, SHTN1, PSAP, CTSA, LRRFIP1, CCDC122, PPT1, TMEM71, LRATD2, TMBIM6
